Gene lists read by software from the paper's tables and supplementary files (Rummagene). Names were converted to human gene symbols, whatever the organism studied; row order is not kept.

Genes (12): CER1 FOXF1 FOXG1 HAND2 HHEX IRX3 LHX1 MESP1 PAX6 POU3F2 SOX1 SOX17
Column: 41598_2020_67376_MOESM1_ESM.pdf-1-mRNA

Paper: PMC7324611
